Paper: PMC6314198
Source: Rummagene, which extracts columns of genes from supplementary tables. Genes are given as human symbols even where the study used another organism, and not in the table's order.

Column: v1.xml-Table_1-Genea
Genes (8): GALNT16 KLHDC10 LRRC3B PLEKHD1 RIC8A SPATA18 UBD ZSWIM5

Column: v1.xml-Table_3-Genea
Genes (8): ATG10 CASP8 FLACC1 KLHDC7A RCCD1 RMND1 SNX32 STXBP4
